Paper: PMC10771650 (part 2 of 2)
Gene lists read by software from the paper's tables and supplementary files (Rummagene). Names were converted to human gene symbols, whatever the organism studied; row order is not kept.

Column: 13073_2023_1277_MOESM3_ESM.xlsx-CMGG_uAUG_gained-Gene; 13073_2023_1277_MOESM3_ESM.xlsx-CMGG_uAUG_gained-SYMBOL; 13073_2023_1277_MOESM3_ESM.xlsx-CMGG_uAUG_gained-HGNC_ID; 13073_2023_1277_MOESM3_ESM.xlsx-CMGG_uAUG_gained-SpliceAI_pred_SYMBOL
Genes (5): ABHD12, FREM1, RB1, ZNF423, NYX

Column: 13073_2023_1277_MOESM3_ESM.xlsx-GE_Change_in_existing_uORF-Gene; 13073_2023_1277_MOESM3_ESM.xlsx-GE_Change_in_existing_uORF-SYMBOL; 13073_2023_1277_MOESM3_ESM.xlsx-GE_Change_in_existing_uORF-HGNC_ID
Genes (28): ADAM9, IFT27, TSPAN12, TEAD1, RIMS2, CDH23, LRIT3, CEP19, USH1G, COL11A1, ERCC8, ESPN, LCA5, PROM1, PEX2, TOPORS, CYP1B1, TINF2, BBIP1, PAX2, RDH12, PDE6B, CC2D2A, NUMB, GRIP1, PODNL1, POMZP3, SLC7A14

Column: 13073_2023_1277_MOESM3_ESM.xlsx-GE_Change_in_existing_uORF-SpliceAI_pred_SYMBOL
Genes (22): ERCC8, SLC7A14, TINF2, USH1G, CEP19, TSPAN12, PEX2, TEAD1, PODNL1, ESPN, IFT27, CDH23, CYP1B1, ADAM9, BBIP1, RIMS2, LCA5, PROM1, RDH12, POMZP3, PAX2, CC2D2A

Column: 13073_2023_1277_MOESM3_ESM.xlsx-GE_Kozak_sequence_altering-Gene; 13073_2023_1277_MOESM3_ESM.xlsx-GE_Kozak_sequence_altering-SYMBOL; 13073_2023_1277_MOESM3_ESM.xlsx-GE_Kozak_sequence_altering-HGNC_ID
Genes (47): KIF7, CABP4, CROCC, CLN5, GNPTG, CACNA1F, LRP2, PRDM13, WHRN, SDCCAG8, CYP27A1, CTSD, TYRP1, HK1, BBS4, CIB2, CLN6, POMZP3, GPR143, BBIP1, FREM2, RPGRIP1L, ATXN7, OAT, RS1, PCDH15, CYP1B1, RAB28, PLK4, COL9A1, ADAM9, OPA1, CTNNB1, NBAS, LRMDA, CA4, ALPK1, ZNF423, CTC1, TIMM8A, IFT140, RIMS2, P3H2, SRD5A3, CLN3, TTPA, MTTP

Column: 13073_2023_1277_MOESM3_ESM.xlsx-GE_Kozak_sequence_altering-SpliceAI_pred_SYMBOL
Genes (44): POMZP3, FREM2, WHRN, CROCC, BBS4, PRDM13, CIB2, ATXN7, CYP27A1, GPR143, NBAS, CLN6, CLN5, RIMS2, CA4, GNPTG, LRP2, RS1, PLK4, RPGRIP1L, CTNNB1, COL9A1, SDCCAG8, ADAM9, CLN3, BBIP1, P3H2, CABP4, RAB28, ZNF423, SRD5A3, PCDH15, CACNA1F, TYRP1, TTPA, MTTP, CTSD, IFT140, OPA1, ALPK1, CYP1B1, OAT, KIF7, TIMM8A

Column: 13073_2023_1277_MOESM3_ESM.xlsx-CMGG_Kozak_sequence_altering-Gene; 13073_2023_1277_MOESM3_ESM.xlsx-CMGG_Kozak_sequence_altering-SYMBOL; 13073_2023_1277_MOESM3_ESM.xlsx-CMGG_Kozak_sequence_altering-HGNC_ID
Genes (28): IFT172, LIG3, CCT2, USH2A, ALMS1, TUBB4B, PANK2, CDH23, C3, ADAMTS18, WHRN, SDCCAG8, BBS1, EMC1, PHYH, GRK1, ADAM9, PLK4, PRDM13, RP1L1, IFT140, GNPTG, BBS4, HK1, CA4, PRPF4, RIMS2, PDE6C

Column: 13073_2023_1277_MOESM3_ESM.xlsx-CMGG_Kozak_sequence_altering-SpliceAI_pred_SYMBOL
Genes (27): PHYH, IFT140, GNPTG, BBS4, PRDM13, PLK4, C3, PDE6C, PANK2, IFT172, ADAM9, CDH23, RIMS2, BBS1, ALMS1, EMC1, SDCCAG8, LIG3, TUBB4B, PRPF4, GRK1, WHRN, CCT2, CA4, USH2A, ADAMTS18, RP1L1

Column: 13073_2023_1277_MOESM3_ESM.xlsx-GE_Splicing-Gene; 13073_2023_1277_MOESM3_ESM.xlsx-GE_Splicing-SYMBOL; 13073_2023_1277_MOESM3_ESM.xlsx-GE_Splicing-HGNC_ID; 13073_2023_1277_MOESM3_ESM.xlsx-GE_Splicing-SpliceAI_pred_SYMBOL
Genes (34): AP3B2, CNGA3, CYP1B1, SLC6A6, DHX38, ELOVL1, OAT, CEP250, ALPK1, DRAM2, RDH12, CLN3, TRPM1, STRA6, ASRGL1, FLVCR1, PEX2, CLCC1, BBIP1, PDE6H, HCCS, TMEM126A, BCOR, VPS13B, MAPKAPK3, NPHP4, NMNAT1, MFN2, ADAMTS18, EYS, PRPF31, NDP, CNGA1, PRPF6

Column: 13073_2023_1277_MOESM3_ESM.xlsx-CMGG_Splicing-Gene; 13073_2023_1277_MOESM3_ESM.xlsx-CMGG_Splicing-SYMBOL; 13073_2023_1277_MOESM3_ESM.xlsx-CMGG_Splicing-HGNC_ID; 13073_2023_1277_MOESM3_ESM.xlsx-CMGG_Splicing-SpliceAI_pred_SYMBOL
Genes (12): ABHD12, CYP1B1, CTSD, FREM1, ARHGEF18, USP45, ELOVL1, TMEM216, ARL3, TREX1, CERKL, WASF3

Column: 13073_2023_1277_MOESM3_ESM.xlsx-GE_Secondary_structure-Gene; 13073_2023_1277_MOESM3_ESM.xlsx-GE_Secondary_structure-SYMBOL; 13073_2023_1277_MOESM3_ESM.xlsx-GE_Secondary_structure-HGNC_ID
Genes (220): REEP6, CTNNA1, CLN8, SLC25A46, LRMDA, ERCC6, ABCA4, MAPKAPK3, IDH3A, IRX5, PLA2G5, IFT140, IFT38, TUB, POC1B, NPHP4, MTTP, ABHD12, SAG, WHRN, GDF6, GUCA1A, LRAT, AFG3L2, ADAM9, ITM2B, UNC119, CLCC1, SRD5A3, TMEM231, CEP290, IFT74, CTSF, BBS7, IMPDH1, RIMS2, DRAM2, PEX1, PITPNM3, ASRGL1, CNNM4, RAX2, RP2, CCT2, PGK1, COL4A1, ESPN, NR2F1, TMEM126A, PRDM13, TIMM8A, HK1, CC2D2A, GRIP1, IRX6, C3, PRCD, LRP5, GNAT1, AP3B2, TUBGCP6, FLVCR1, ENSA, ZNF513, IFT81, CDHR1, POMZP3, TUBB4B, TCTN1, CUBN, USH1C, OPA1, WDPCP, ELOVL1, PLK4, OPA3, WFS1, C1QTNF5, AHR, COL18A1, VSX2, PRPF8, PLD4, ADGRA3, NR2E3, CACNA2D4, SSBP1, BBS12, ARL3, PCYT1A, PRPF6, OCA2, LZTFL1, WASF3, PROS1, TMEM237, ACBD5, SPP2, PAX2, ARL2BP, TTPA, CERKL, NRL, ALPK1, KCNV2, DHX38, WDR19, AIRE, PAX6, RP1, TRNT1, SAMD11, TIMP3, GRK1, MKS1, TTC8, STRA6, P3H2, SMOC1, FAM161A, RPGR, TSPAN12, INPP5E, POC5, PRPH2, MKKS, RDH11, IMPG2, RIMS1, CYP4V2, RD3, TOPORS, B3GLCT, PDE6H, PDE6G, OAT, COL9A1, IFT54, ALMS1, SLC38A8, RAB28, TREX1, LIG3, PEX7, CTC1, SDCCAG8, DHDDS, SOX2, LCA5, CEP78, OFD1, AGBL5, HTRA1, CNGA3, MIEF1, PCDH15, TCTN2, MSTO1, BBS9, FSCN2, CRX, KCTD7, ATOH7, MYO7A, RHO, ARL13B, PDE6A, CDH23, PDZD7, PITX2, COL9A2, PITX3, WT1, TYRP1, EFEMP1, GNB3, SPATA7, CCZ1B, CLN3, INVS, TINF2, ADIPOR1, CTNNB1, VPS13B, PRPF4, GPR143, ARL6, CLN6, VCAN, PDAP1, SEMA4A, MVK, TUBGCP4, OTX2, UBAP1L, ATP13A2, CA4, CTSD, DTHD1, ARHGEF18, DYNC2H1, ADAMTS18, CYP1B1, LAMA1, KIF7, COL11A1, SNRNP200, KIF3B, TTC21B, PODNL1, PNPLA6, FREM1, NBAS, BEST1, ADGRV1, BBS10, RDH12, MFRP, RBP3, GNPTG

Column: 13073_2023_1277_MOESM3_ESM.xlsx-GE_Secondary_structure-SpliceAI_pred_SYMBOL
Genes (206): CTSD, TUBGCP4, ARL2BP, VPS13B, SRD5A3, MYO7A, OCA2, CLN8, LAMA1, STRA6, MKKS, TMEM231, CNNM4, WDPCP, BBS9, CA4, ITM2B, AFG3L2, IFT74, REEP6, IFT38, IRX6, PDAP1, OPA1, TUBB4B, PCYT1A, SLC25A46, NRL, PITX2, AHR, PRDM13, OAT, GRK1, WHRN, CLCC1, BBS10, TRNT1, ELOVL1, CC2D2A, RDH12, ADGRA3, CACNA2D4, ATP13A2, LRP5, RAB28, PLA2G5, CCZ1B, KCTD7, SAG, MAPKAPK3, IMPG2, CTNNB1, VCAN, PRPF4, PGK1, MKS1, GNB3, RD3, C3, UBAP1L, MVK, FAM161A, DRAM2, PAX6, TTPA, LRAT, SPP2, ARL13B, HK1, ADIPOR1, CLN6, GNPTG, FLVCR1, ADGRV1, TSPAN12, LZTFL1, WDR19, SMOC1, PRPF6, WASF3, TCTN2, ESPN, NR2F1, AGBL5, ARL6, CEPT1, PAX2, GPR143, TREX1, EFEMP1, COL4A1, BBS12, ERCC6, SOX2, SSBP1, PRCD, TTC21B, POMZP3, IFT81, ALMS1, SPATA7, RAX2, RP2, OFD1, ATOH7, UNC119, ALPK1, CLN3, TUBGCP6, ARHGEF18, PEX1, PCDH15, PLD4, BEST1, FREM1, VSX2, NPHP4, B3GLCT, OTX2, CUBN, SNRNP200, TYRP1, RIMS1, GDF6, COL9A1, CYP4V2, GUCA1A, TTC8, AP3B2, COL11A1, SEMA4A, ABCA4, RPGR, CYP1B1, RIMS2, TIMP3, ARL3, IFT54, PDE6H, CDHR1, MTTP, PDE6G, DCAF11, CDH23, POC5, ADAM9, TINF2, CRX, DHX38, IFT140, TMEM237, PROS1, WFS1, AIRE, CEP290, ZNF513, PEX7, CEP78, OPA3, KCNV2, RP1, IDH3A, RDH11, C1QTNF5, WT1, TIMM8A, TOPORS, ASRGL1, PODNL1, FSCN2, CTNNA1, NR2E3, POC1B, TUB, PRPF8, KIF7, INVS, BBS7, LIG3, ABHD12, ADAMTS18, HTRA1, KIF3B, CNGA3, ACBD5, IRX5, ENSA, MIEF1, GNAT1, INPP5E, PDZD7, PNPLA6, PRPH2, RHO, COL9A2, P3H2, LCA5, TMEM126A, PDE6A, MFRP, NBAS, MSTO1, SDCCAG8, CCT2, PLK4, PITPNM3

Column: 13073_2023_1277_MOESM3_ESM.xlsx-CMGG_Secondary_structure-Gene; 13073_2023_1277_MOESM3_ESM.xlsx-CMGG_Secondary_structure-SYMBOL; 13073_2023_1277_MOESM3_ESM.xlsx-CMGG_Secondary_structure-HGNC_ID
Genes (70): VSX2, GRK1, C3, CCZ1B, RBP3, KIF7, ROM1, CDH23, TMEM237, REEP6, RP2, ABHD12, BBS5, AGBL5, TUB, PRPF4, WDPCP, LRIT3, FREM1, COL4A1, TREX1, EMC1, CACNA2D4, PEX7, POMZP3, RLBP1, PAX2, CYP2R1, CABP4, TUBB4B, ATOH7, MAPKAPK3, CTSD, TMEM67, PDE6C, PODNL1, LIG3, PANK2, GNPTG, WHRN, CYP4V2, CCT2, ADIPOR1, NR2F1, IFT172, PDE6G, TTC21B, LRMDA, RIMS2, PRDM13, PLK4, CAPN5, COL9A1, ALMS1, IDH3A, IFT38, HK1, SDCCAG8, CA4, TCTN2, FBLN5, ADGRV1, AP3B2, MKS1, TEAD1, CYP27A1, RIMS1, PROS1, TMEM216, WASF3

Column: 13073_2023_1277_MOESM3_ESM.xlsx-CMGG_Secondary_structure-SpliceAI_pred_SYMBOL
Genes (66): FREM1, PLK4, PANK2, CAPN5, POMZP3, TTC21B, C3, RLBP1, PRPF4, CYP27A1, RIMS2, RP2, PODNL1, FBLN5, GNPTG, TMEM67, TEAD1, IFT172, PDE6G, REEP6, BBS5, ATOH7, PROS1, TCTN2, CACNA2D4, GRK1, COL4A1, ADGRV1, PAX2, ROM1, WDPCP, COL9A1, WHRN, PRDM13, CCT2, CABP4, CCZ1B, IFT38, LIG3, RBP3, ABHD12, PDE6C, ALMS1, CTSD, SDCCAG8, CDH23, CA4, CYP2R1, AP3B2, TREX1, ADIPOR1, TMEM216, PEX7, VSX2, TMEM237, TUB, TUBB4B, EMC1, WASF3, IDH3A, AGBL5, CYP4V2, MKS1, KIF7, MAPKAPK3, NR2F1

Column: 13073_2023_1277_MOESM3_ESM.xlsx-GE_Overlap_with_TSS_or_IRES-Gene
Genes (272): SLC37A3, BBS2, HTRA1, PROM1, AHR, PDE6A, RHO, TUBGCP6, COL4A1, CYP4V2, CEP250, NUMB, LZTFL1, PEX1, COL11A2, ADGRA3, POC5, C1QTNF5, ADAMTS18, SPATA7, RP1L1, CTNNB1, PDZD7, USP45, WASF3, FOXI2, RD3, CLN6, CC2D2A, TCTN1, IFT140, TIMM8A, USH1G, TEAD1, TMEM237, ARSG, CEP19, PAX2, NR2E3, SDCCAG8, WDPCP, FLVCR1, BBS9, OPA1, ITIH2, CTNNA1, TUBB4B, TTC8, ARL6, OFD1, DTHD1, CLN5, GDF6, PHYH, CEP164, ARHGEF18, RIMS2, VPS13B, CTC1, IQCB1, SOX2, GUCY2D, LOC128706666, BBS7, C3, CNGA1, MAPKAPK3, NPHP4, SLC45A2, IRX6, INVS, DHDDS, PRCD, WHRN, ACBD5, TMEM216, SLC24A1, CCT2, IMPDH1, TYR, COL9A2, GNAT2, CEP78, HGSNAT, SLC25A46, OTX2, SSBP1, MTTP, PAX6, BBIP1, MAK, SAG, IMPG1, LIG3, PRPH2, PLK4, RGS9BP, ATXN7, NMNAT1, PODNL1, SNRNP200, CSPP1, RTN4IP1, TTLL5, PITX3, BMP4, KLHL7, ARL2BP, POMGNT1, FREM1, TOPORS, ATP13A2, TRPM1, LRAT, AMACR, PGK1, HK1, RAB28, MKS1, IRX5, IMPG2, PRPF4, TCTN2, IDH3A, PNPLA6, IFT27, TREX1, RBP3, COL11A1, RP1, CNGA3, ELOVL1, OPN1LW, RDH5, CEP41, FSCN2, KIF7, PLA2G5, ALPK1, RB1, LAMA1, RPGRIP1, CACNA2D4, PCARE, CFH, MVK, ASRGL1, WFS1, LRP2, RGS9, GUCA1A, FZD4, IFT74, ARL13B, DRAM2, FRAS1, MIEF1, GRK1, KCTD7, BCOR, PANK2, TRIM32, KCNV2, CEP290, ADGRV1, FAM161A, CNGB1, IFT81, ACO2, GNPTG, EFEMP1, CAPN5, PDAP1, UBAP1L, RBP4, SMOC1, RAX2, SEMA4A, NRL, CTSF, ERCC8, USH2A, ATOH7, CCZ1B, B3GLCT, PEX2, CYP27A1, SLC7A14, ADAM9, NR2F1, MERTK, RIMS1, PITPNM3, CDH3, REEP6, AP3B2, UNC119, HCCS, ABHD12, RDH11, TRNT1, RCBTB1, SAMD11, PCYT1A, EYS, SCAPER, CIB2, LCA5, BBS12, FOXC1, MFRP, KIAA1549, DYNC2H1, SPP2, DHX38, TUB, GNB3, CLCC1, LRP5, HMX1, OAT, ARL3, AFG3L2, CDHR1, PCDH15, PRPF6, CTSD, PEX7, CDH23, MKKS, PROS1, P3H2, PRPF8, KIF11, INPP5E, AHI1, NBAS, CLN3, SPG7, TYRP1, OPA3, NPHP1, CABP4, IFT54, RP9, SRD5A3, VAX1, RPGRIP1L, GRN, AIPL1, PDE6B, CRB1, TMEM231, RDH12, ITM2B, ELOVL4, TSPAN12, PRTFDC1, USH1C, CROCC, ALMS1, TUBGCP4, CNNM4, ABCA4, LRMDA, IFT172, TINF2, FBLN5, ADIPOR1, BBS4, ERCC6, LRIT3

Column: 13073_2023_1277_MOESM3_ESM.xlsx-GE_Overlap_with_TSS_or_IRES-SYMBOL; 13073_2023_1277_MOESM3_ESM.xlsx-GE_Overlap_with_TSS_or_IRES-HGNC_ID
Genes (271): FLVCR1, MERTK, MAPKAPK3, SCAPER, CCZ1B, POC5, ADGRV1, SPATA7, MKKS, ACO2, TMEM231, UBAP1L, TSPAN12, FZD4, LRAT, FRAS1, TIMM8A, PANK2, TUBGCP4, POMGNT1, RCBTB1, ERCC8, FOXC1, SNRNP200, NBAS, ELOVL4, CYP4V2, RP1L1, OTX2, TREX1, CDH23, TUBGCP6, CCT2, OPA1, DYNC2H1, ARL3, MIEF1, FOXI2, IFT27, INPP5E, NRL, PHYH, ASRGL1, CNNM4, PITX3, RGS9BP, CEP78, BBS12, ADAMTS18, GNAT2, AHI1, IMPG1, RBP3, RP1, RHO, CTNNB1, PEX2, NPHP1, TMEM216, MKS1, ATP13A2, INVS, RAX2, COL9A2, PGK1, IFT140, CAPN5, B3GLCT, RTN4IP1, DTHD1, RP9, LIG3, PRPF8, RB1, MVK, PROM1, PODNL1, HMX1, HCCS, WHRN, COL4A1, OAT, FSCN2, PRCD, ADIPOR1, DRAM2, PAX6, IFT54, RDH5, CDHR1, MTTP, CLN5, BCOR, ITM2B, TCTN1, CFH, PCYT1A, CTSD, CLN3, CDH3, WASF3, PEX1, ELOVL1, KLHL7, GUCA1A, FBLN5, AP3B2, HTRA1, ARL2BP, CLCC1, ATXN7, PDE6B, TTLL5, LAMA1, LRMDA, RPGRIP1L, SPG7, PDE6A, ABCA4, C1QTNF5, SOX2, IMPG2, NPHP4, PRPH2, PCARE, IDH3A, IFT81, ITIH2, CC2D2A, PDAP1, ERCC6, PLA2G5, PEX7, CIB2, BBS2, IRX5, CEP164, LRIT3, AFG3L2, VPS13B, PAX2, IMPDH1, MFRP, NMNAT1, IFT172, DHDDS, TCTN2, KCTD7, RDH12, ACBD5, TINF2, AHR, HK1, TEAD1, TTC8, CNGA3, CYP27A1, AIPL1, PLK4, CTC1, FREM1, KIAA1549, BBS9, CEP41, PNPLA6, SLC7A14, TYR, ABHD12, CSPP1, SMOC1, CEP250, IFT74, SLC24A1, USP45, EFEMP1, TMEM237, ADAM9, RD3, TRNT1, KIF7, SRD5A3, ATOH7, RDH11, GNB3, WFS1, LCA5, SLC37A3, CEP19, SPP2, IRX6, KCNV2, RIMS1, ARSG, HGSNAT, GDF6, RAB28, TRIM32, TOPORS, RBP4, USH1G, CTNNA1, C3, USH2A, COL11A1, OPN1LW, TUB, VAX1, SLC25A46, GRN, ARHGEF18, WDPCP, RPGRIP1, BMP4, SAG, NR2E3, GUCY2D, TUBB4B, SSBP1, REEP6, USH1C, BBS7, SAMD11, PRPF4, PRPF6, EYS, CROCC, OPA3, SEMA4A, P3H2, UNC119, DHX38, COL11A2, GNPTG, CTSF, BBS4, IQCB1, CACNA2D4, GRK1, KIF11, CNGB1, SDCCAG8, PROS1, SLC45A2, CEP290, OFD1, PRTFDC1, ARL6, PDZD7, AMACR, PCDH15, CNGA1, MAK, BBIP1, PITPNM3, CABP4, FAM161A, NR2F1, NUMB, ALPK1, TRPM1, CLN6, ADGRA3, RGS9, CRB1, RIMS2, LRP2, TYRP1, ARL13B, ALMS1, LZTFL1, LRP5

Column: 13073_2023_1277_MOESM3_ESM.xlsx-GE_Overlap_with_TSS_or_IRES-SpliceAI_pred_SYMBOL
Genes (237): RDH11, OTX2, TREX1, PCYT1A, CCT2, TMEM237, PITPNM3, FBLN5, TINF2, ERCC6, BBS4, DHDDS, FZD4, ADIPOR1, RB1, WASF3, PDZD7, PDE6A, ALPK1, SPG7, LRP5, SLC7A14, PANK2, PRPH2, PEX1, PHYH, PRCD, BBS12, RTN4IP1, NR2E3, IFT54, COL9A2, OFD1, CEP78, IRX6, CNGA1, CAPN5, MAPKAPK3, CCZ1B, PLA2G5, SSBP1, PEX7, ELOVL4, ARL13B, EYS, P3H2, BCOR, PDAP1, TTC8, TUBGCP4, CDH3, SAG, HMX1, PCDH15, ADAM9, CTNNA1, CABP4, SNRNP200, TMEM216, USH1G, CDHR1, B3GLCT, CYP27A1, TCTN1, TSPAN12, CEP41, PRPF4, ARL3, MVK, CFH, KLHL7, LZTFL1, FOXC1, SLC37A3, CROCC, ARL6, KCTD7, HTRA1, CEP164, CLN3, C3, ALMS1, SLC45A2, USP45, COL11A1, ADGRV1, PRPF6, EFEMP1, GRK1, DRAM2, CYP4V2, POC5, MIEF1, TUBB4B, LRAT, PROM1, FSCN2, SPP2, RP1L1, CLN6, RD3, HK1, IFT140, ADGRA3, RHO, USH2A, CEP19, RAB28, ERCC8, RIMS1, TYR, CTSD, FRAS1, CTSF, REEP6, CIB2, GDF6, ADAMTS18, SLC24A1, CNNM4, ASRGL1, RGS9, IMPG2, WFS1, BBS2, HCCS, IFT27, NPHP4, CNGB1, PAX6, TRPM1, LRP2, AFG3L2, TRIM32, BBIP1, BBS9, FLVCR1, OPN1LW, CEP290, ACO2, CSPP1, LCA5, SOX2, PGK1, CLCC1, PLK4, SEMA4A, ITIH2, RPGRIP1L, OAT, PEX2, GNPTG, ACBD5, DHX38, TCTN2, CNGA3, CACNA2D4, PNPLA6, FAM161A, WDPCP, AHI1, OPA1, GNAT2, CTNNB1, AHR, ATOH7, POMGNT1, MTTP, SRD5A3, PODNL1, AIPL1, MKKS, RGS9BP, IMPG1, MERTK, ABCA4, ABHD12, AP3B2, CEPT1, ARHGEF18, CLN5, SLC25A46, TMEM231, NPHP1, NR2F1, UBAP1L, IQCB1, TRNT1, ELOVL1, CC2D2A, IRX5, GRN, IFT74, RDH12, SPATA7, DCAF11, RP1, TTLL5, PRPF8, GUCY2D, ARSG, IFT172, NBAS, IDH3A, GUCA1A, RIMS2, COL4A1, PRTFDC1, BBS7, IFT81, VPS13B, RBP4, FREM1, NMNAT1, PROS1, LAMA1, GNB3, INPP5E, ITM2B, KCNV2, CEP250, SDCCAG8, COL11A2, OPA3, UNC119, HGSNAT, TOPORS, BMP4, ARL2BP, MFRP, INVS, RP9, MKS1, AMACR, LIG3, TIMM8A, C1QTNF5

Column: 13073_2023_1277_MOESM3_ESM.xlsx-CMGG_Overlap_with_TSS_or_IRES-Gene; 13073_2023_1277_MOESM3_ESM.xlsx-CMGG_Overlap_with_TSS_or_IRES-SYMBOL; 13073_2023_1277_MOESM3_ESM.xlsx-CMGG_Overlap_with_TSS_or_IRES-HGNC_ID
Genes (80): RP9, FBLN5, ARL13B, DHDDS, RBP3, CYP2R1, ROM1, CTSD, PDE6A, FZD4, FREM1, CTNNB1, MAPKAPK3, GNPTG, FRAS1, USH2A, PDE6B, ALPK1, SPG7, CCT2, PITPNM3, TCTN2, NBAS, ALMS1, PNPLA6, PRPF4, CEP78, TMEM231, PEX7, NYX, AHI1, CYP27A1, GRK1, IFT38, ATOH7, GDF6, TMEM216, BBS4, LIG3, AMACR, ABCA4, SPATA7, TTC8, IFT140, BBS1, MKS1, IDH3A, TOPORS, ADGRV1, RPE65, CLCC1, PCARE, PHYH, B3GLCT, BBS5, ERCC6, CCZ1B, IDH3B, RIMS2, WDPCP, REEP6, TMEM67, RP1L1, PODNL1, CEP250, COL4A1, PEX1, TYR, BMP4, TMEM237, COL11A1, LRIT3, C3, EMC1, IFT172, NPHP1, HK1, PANK2, PRPF6, CYP4V2

Column: 13073_2023_1277_MOESM3_ESM.xlsx-CMGG_Overlap_with_TSS_or_IRES-SpliceAI_pred_SYMBOL
Genes (76): CCZ1B, ROM1, GDF6, MKS1, CYP27A1, RP9, GNPTG, ALPK1, PODNL1, EMC1, PNPLA6, ALMS1, RPE65, NPHP1, HK1, IDH3A, REEP6, C3, BBS1, CTSD, PHYH, PRPF6, CYP2R1, PDE6A, MAPKAPK3, BMP4, ADGRV1, CYP4V2, ERCC6, LIG3, B3GLCT, RP1L1, TOPORS, NBAS, CEP78, PANK2, USH2A, TCTN2, ARL13B, FZD4, IFT38, FRAS1, WDPCP, IDH3B, PITPNM3, IFT140, TMEM237, RBP3, TMEM231, CTNNB1, TYR, CCT2, BBS4, RIMS2, TTC8, FREM1, ATOH7, TMEM67, SPG7, PEX1, COL11A1, DHDDS, PRPF4, AMACR, GRK1, FBLN5, IFT172, TMEM216, CEP250, NYX, PEX7, AHI1, CLCC1, BBS5, SPATA7, COL4A1
